Gene lists read by software from the paper's tables and supplementary files (Rummagene). Names were converted to human gene symbols, whatever the organism studied; row order is not kept.

Genes (6): ACSL4, CCSER1, COPS5, DEK, G6PC3, SOD1
Column: v1.xml-Table_3-GeneSymbol

Genes (10): ALDH1A3, DHRS7B, GPX1, GPX4, MGST3, NDUFC2, NQO2, PRDX2, PRDX4, SOD2
Column: v1.xml-Table_5-Anti-oxidative

Genes (6): COX4I1, COX6A1, COX6C, COX7A2L, CYBA, CYBB
Column: v1.xml-Table_5-Pro-oxidative

Paper: PMC3116084
